Paper: PMC6929531
Gene lists read by software from the paper's tables and supplementary files (Rummagene). Names were converted to human gene symbols, whatever the organism studied; row order is not kept.

Column: dyz080.nxml--Nearest_gene
Caption: number of SNPs in the PRS at each P-value threshold is provided in Supplementary **Table 1**  SNPs included in PRS with a genome-wide significance threshold as reported in IGAP stage 1CR1BIN1INPP5DMEF2CCD2APNME8ZCWPW1EPHA1PTK2BCELF1MS4A6APICALMSORL1FERMT2SLC24A4ABCA7APOECASS4
Genes (18): NME8, CD2AP, ABCA7, MS4A6A, FERMT2, EPHA1, APOE, CASS4, MEF2C, PTK2B, INPP5D, BIN1, ZCWPW1, SLC24A4, CELF1, CR1, PICALM, SORL1
